Paper: PMC11121938
Gene lists read by software from the paper's tables and supplementary files (Rummagene). Names were converted to human gene symbols, whatever the organism studied; row order is not kept.

Column: ijms-25-05554.nxml-Table_1-Inflammatory_Response
Genes (10): SPHK1, IL15, PPP3CC, PPARA, IKBKG, TGM2, PPP3CB, PDE5A, PDE7A, ITGAV

Column: ijms-25-05554.nxml-Table_1-Fibrosis
Genes (9): SNCA, MAOB, PRDX6, PRDX2, OGG1, RRM2B, PARK7, SRXN1, ETFDH

Column: ijms-25-05554.nxml-Table_1-Unnamed_6
Genes (8): PDK4, IRS1, ACSL3, PPARA, PPARGC1B, HADHB, ACADM, CA1

Column: ijms-25-05554.nxml-Table_1-Unnamed_9
Genes (9): AR, RRM2B, TRDN, DICER1, CREM, NPY1R, PPARA, ACADM, SMAD2

Column: ijms-25-05554.nxml-Table_1-Unnamed_12
Genes (5): WWP1, GATA1, WIF1, ACVR2A, TOB1
